Paper: PMC8409309
Gene lists read by software from the paper's tables and supplementary files (Rummagene). Names were converted to human gene symbols, whatever the organism studied; row order is not kept.

Column: CAS-112-3918-s001.xls-Sheet1-Unnamed_10
Caption: the promoter, exon, 5ʹ UTR, 3ʹ UTR or downstream region of 42 genes (Table **S3**)  Table S3  Click here for additional data file
Genes (40): ARSD, ASB14, C1GALT1C1, CLN6, CNPPD1, COA7, CUL4B, EPS8L2, FBLN1, FCGR2A, GRAMD4, ILF3, KIAA0232, LPAR2, LRP8, MAP6D1, MGARP, MMP24, NAA60, NDUFC1, NFIA, PLD5, PLEKHG1, PPP2R2B, PRPS2, PRR15L, PRR20D, PUS7, RILPL2, ROBO1, SART1, SUSD1, TERT, TET2, TGOLN2, TIMP2, TMEM94, TRIB2, UQCRB, ZC3H18

Column: CAS-112-3918-s004.xls-Sheet1-Unnamed_9
Caption: the promoter, exon, 5ʹ UTR, 3ʹ UTR or downstream region of 33 genes (Table **S4**)  Table S4  Click here for additional data file
Genes (32): ARSD, C1GALT1C1, CNPPD1, COA7, EPS8L2, FBLN1, GRAMD4, KIAA0232, LPAR2, LRP8, MAP6D1, MGARP, MMP24, NAA60, NDUFC1, PLD5, PLEKHG1, PPP2R2B, PRPS2, PRR20D, RILPL2, ROBO1, SART1, SUSD1, TERT, TET2, TGOLN2, TIMP2, TMEM94, TRIB2, UQCRB, ZC3H18
